Paper: PMC8923257
Source: Rummagene, which extracts columns of genes from supplementary tables. Genes are given as human symbols even where the study used another organism, and not in the table's order.

Column: DataSheet1.docx-2-Target
Caption: Click here for additional data file
Genes (8): ANKRD1, CCN1, CCN2, FN1, GAPDH, LATS1, LATS2, YAP1
